Paper: PMC9908886
Gene lists read by software from the paper's tables and supplementary files (Rummagene). Names were converted to human gene symbols, whatever the organism studied; row order is not kept.

Column: 41598_2022_Article_25292.nxml--Genes; 41598_2022_Article_25292.nxml--Gene_ID
Caption: SAM software were used to filter out these genes. The volcano plot showed that 65**3**  Comparison of the gene over-expression in BC with NATENSG00000153002ENSG00000162989ENSG00000099953ENSG00000071909ENSG00000143369ENSG00000138650ENSG00000108821ENSG00000121753ENSG00000126709ENSG00000114770ENSG00000196684ENSG00000183569ENSG00000025708ENSG00000074370ENSG00000196405ENSG00000099812ENSG00000172250ENSG00000175356ENSG00000115648ENSG00000141510ENSG00000164938ENSG00000069020ENSG00000267795ENSG00000145824ENSG00000142197ENSG00000120875ENSG00000171345
Genes (26): ABCC5, ADGRB2, ATP2A3, COL1A1, CPB1, CXCL14, DOP1B, DUSP4, ECM1, EVL, HSH2D, IFI6, KCNJ3, KRT19, MAST4, MISP, MLPH, MMP11, MYO3B, PCDH10, SCUBE2, SERHL2, SMIM22, TP53, TP53INP1, TYMP
